Source: Rummagene, which extracts columns of genes from supplementary tables. Genes are given as human symbols even where the study used another organism, and not in the table's order.

Genes (6): IRS4, HNRNPM, RGS11, PRMT5, KIF11, KCTD1
Column: main.nxml--A
Caption: the two independent comparisons[(B-A)∩(B-C)] are considered as virus-induced PRMT7 associated proteins dependent on MAVS (**Table 1**)  The proteins identified by mass spectrometryProteinsSMURF2EF1A3SMURF1PRMT5

Genes (6): SMURF1, IRS4, SMURF2, PRMT5, PPM1B, KIF11
Column: main.nxml--C

Genes (6): PPM1B, HNRNPM, KCTD5, PPM1A, IRS4, KIF11
Column: main.nxml--BC

Paper: PMC8599494
